Paper: PMC13546400
Gene lists read by software from the paper's tables and supplementary files (Rummagene). Names were converted to human gene symbols, whatever the organism studied; row order is not kept.

Column: v1.xml-Table_1-Group_C4_4_Lean_meat-to-fat_ratio
Genes (5): C12orf57, C2, C5, C7, PLAC8
